Paper: PMC8792531 (part 2 of 3)
Gene lists read by software from the paper's tables and supplementary files (Rummagene). Names were converted to human gene symbols, whatever the organism studied; row order is not kept.

Column: 13073_2022_1013_MOESM10_ESM.xlsx-10_Schneider_37degRes_FDR_0_25-id
Caption: of our studies, similar SARS-CoV-2 screens in human Huh-7.5 [11, 12, 15] and A549 [**10**]  Additional file 10. Reanalysis of published human CRISPR screen data sets
Genes (362): ABHD17A, ACE2, ACP2, ACSL4, ACVR1, AHR, AIFM3, ALG6, ANKH, ANXA9, APOBEC3C, APOL3, APOL5, ARF1, ARGLU1, ARMC5, ARVCF, ASCC3, ATF4, ATP11A, ATP2C1, B3GALT6, B3GAT3, B4GALT7, BABAM2, BAIAP2L2, BBS4, BLTP1, BMPR1A, BRAT1, BRPF1, BTAF1, C1QTNF6, C22orf15, C22orf42, C8orf33, CABIN1, CACNG2, CACYBP, CARD10, CATSPERD, CBLL1, CCAR1, CCDC117, CCZ1B, CDC37, CDX2, CEBPA, CFAP20, CFAP410, CHADL, CHCHD10, CHEK2, CHRNB4, CHTF18, CHTF8, CIAO1, CIMAP1B, CIP2A, CLASRP, CLEC16A, CLTCL1, CNOT4, COG2, COG3, COG4, COG7, COG8, CORO1B, CREBBP, CRKL, CRYBB2, CRYBB3, CSDC2, CSK, CSNK2B, CTBP1, CTDSPL2, CTSL, CTU2, CYP2D6, DCAF7, DCPS, DDX1, DDX42, DEGS1, DEPDC5, DERL3, DGCR2, DGCR6, DGCR6L, DGCR8, DHPS, DHX33, DHX36, DNAJA1, DOHH, DPH3, DTYMK, EEF1G, EGLN1, EIF3E, EIF3M, EIF4E2, EIPR1, ELMO2, EP300, ESD, EWSR1, EXOC1, EXOC2, EXOC4, EXT1, EXT2, EXTL3, FAM204A, FDXR, FZR1, GAB4, GDI2, GEMIN2, GGA1, GIGYF2, GNG5, GPAA1, GPHRA, GPHRB, GRWD1, GSC2, GSKIP, GTF2A1, GTF2H4, GTF3C4, GTPBP1, GUCD1, H3C14, H4C14, H4C15, HDHD5, HEMK2, HERC1, HIRA, HM13, HMGCS1, HNF4A, HS2ST1, HSCB, HUWE1, ICE2, IFT27, IL17RA, ILDR2, INO80C, INPP5J, INS, INTS13, INTS14, INTS15, JAGN1, JMJD6, JTB, KCNJ4, KCTD17, KDELR3, KDM8, KIAA0930, KIAA1671, KIF4A, KLC2, KLF16, KLF5, KLHL22, KRT33A, LARGE1, LCMT1, LDLR, LGALS1, LIMK2, LRP8, LSM6, LUC7L2, MAEA, MAX, MBTPS1, MBTPS2, MED10, MED12, MED15, MED16, MED18, MED21, MED22, MED23, MED24, MED4, MED6, MESD, METTL14, MGAT1, MGAT3, MICALL1, MIF, MN1, MON2, MPND, MSMO1, MTF1, MVD, NBN, NCOA4, NCOA7, NDST1, NEFH, NENF, NFKB1, NFRKB, OR11H1, OR4F3, OSBP2, OSM, P2RX6, PACC1, PARP1, PATZ1, PCNX2, PCYT2, PDCL, PDHB, PDS5A, PDS5B, PGGT1B, PICK1, PIGC, PIGQ, PIGT, PITPNB, PIWIL3, PLK1, POLE3, PPP1R8, PPP2CA, PPP2R2A, PPP4R3A, PRKDC, PRODH, PSMD4, PTGES3, PTK2, PWP1, PXN, PYROXD1, QRICH1, RAB10, RAB2A, RAB35, RAB6A, RABIF, RAC2, RANBP1, RANGAP1, RASL10A, RFPL1, RFPL3, RFX6, RGP1, RIC1, RIMBP3, RNF126, RPP21, RPP30, RTCB, RTEL1, SAFB, SAMD4B, SAR1A, SCAF4, SCAP, SDF2L1, SEC14L1, SEC14L4, SEC24C, SEC62, SELENOH, SELENOI, SEPTIN7, SERPIND1, SETDB1, SFI1, SLC16A8, SLC25A1, SLC25A18, SLC30A1, SLC33A1, SLC35B2, SMARCB1, SMDT1, SMPD3, SREBF2, SRSF5, SSB, SUPT7L, SUSD2, SYN3, SYNGR1, TACC3, TADA1, TAF1B, TAF6L, TBC1D10A, TBX1, TFRC, TKT, TM9SF3, TMED10, TMED2, TMEM106B, TMEM191B, TMEM41B, TNPO1, TOE1, TOM1, TOP3B, TRABD, TRIM28, TRIM32, TRMT5, TRMT61A, TSC2, TSC22D2, TSLIG1, TUBGCP4, TYMS, UBE2QL1, UBE3C, UBE3D, UCHL5, UGP2, UHRF1, USP24, VAC14, VPREB1, VPS50, VRK1, WDR18, WDR26, WDR43, WDR73, WFIKKN1, WRAP53, WRAP73, XKR3, XPO5, XRCC1, XYLT2, YRDC, ZBTB35, ZBTB7A, ZBTB7B, ZCCHC4, ZFX, ZNF511, ZNRF3

Column: 13073_2022_1013_MOESM10_ESM.xlsx-11_Schneider_Common_FDR_0_25-schneider_33deg_rra_gene_summar; 13073_2022_1013_MOESM10_ESM.xlsx-20_Comparison_of_all-Schneider_Studies_FDR_0_25
Caption: of our studies, similar SARS-CoV-2 screens in human Huh-7.5 [11, 12, 15] and A549 [**10**]  Additional file 10. Reanalysis of published human CRISPR screen data sets
Genes (551): AASDHPPT, ABHD17A, ACO2, ACTB, ACTR5, ADAT3, ALG1, ALG13, ALG5, ALG6, AP2M1, APC, ARF1, ARGLU1, ARID3A, ARMC5, ASB16, ATL2, ATM, ATP2A2, ATP5F1C, ATP5F1D, ATP5PB, ATP6V1A, ATP6V1G1, B3GALT6, B3GAT3, B4GALT7, BABAM2, BCL2L13, BMPR1A, BORCS8, BRAT1, BRF1, BRPF1, BTAF1, BTF3, C1D, C1QTNF6, CAPRIN1, CARM1, CARNMT1, CASC3, CBLL1, CCAR1, CCDC117, CCDC57, CCN5, CCNQ, CCP110, CCT8L2, CCZ1B, CDIPT, CDX2, CENPO, CENPW, CEP120, CFAP20, CFAP410, CHKA, CHTF18, CHTF8, CHTOP, CIAO1, CIMAP1B, CKS1B, CLASRP, CLEC16A, CLTCL1, CMPK1, CMTR1, CNOT10, COA7, COASY, COG2, COG3, COG4, COG7, COG8, COPE, COX15, COX20, COX5A, CPSF1, CREBBP, CRKL, CSK, CSNK1A1, CSNK2B, CTCF, CTDNEP1, CTDP1, CTDSPL2, CTSL, CUL2, CYBRD1, CYP2D6, DAAM1, DARS2, DBNDD1, DCAF7, DCPS, DDA1, DDOST, DDX1, DDX42, DDX51, DDX59, DDX6, DEFB132, DEGS1, DGCR2, DGCR6, DGCR8, DHPS, DHRSX, DHX29, DHX33, DHX36, DICER1, DKC1, DNAJC13, DNAJC25, DNAJC8, DNLZ, DNM2, DNTTIP2, DOHH, DOLK, DOLPP1, DPF2, DPH3, DPH5, DPH6, DPP8, DRAP1, DTYMK, EAF1, EARS2, EEF2, EFCAB7, EGLN1, EIF3B, EIF3F, EIF3I, EIF3M, EIF4A1, EIF4E2, EIF5A, EIPR1, ELAC2, ENY2, EP300, ERAL1, EWSR1, EXOC1, EXOC2, EXOC4, EXT1, EXT2, EXTL3, FAM204A, FARS2, FBXW11, FDFT1, FDPS, FDXR, FEN1, FIG4, FIP1L1, FNBP4, FNTA, FNTB, FOXRED1, FTO, FXN, FZR1, GAB4, GALE, GANAB, GAPDH, GATAD2A, GATC, GBP7, GDI2, GEMIN4, GEMIN8, GFER, GFPT1, GGA1, GIGYF2, GIPC1, GLCE, GLMN, GLRX3, GLRX5, GMPPB, GMPS, GNG5, GOLGA6D, GOLGA6L4, GPAA1, GPHRA, GPHRB, GTF2A2, GTF3C1, GTF3C2, GTF3C3, GTF3C4, GTF3C5, GTF3C6, GUK1, H4C15, HDAC3, HEMK2, HERC1, HIBCH, HIRA, HMG20A, HMGB1, HMGCR, HMGCS1, HNF1B, HNF4A, HS2ST1, HSCB, HSF1, HSP90B1, HTRA2, HUS1, HUWE1, IDO2, IL17RA, INO80C, INTS1, INTS14, INTS15, JAGN1, JMJD6, JTB, KATNA1, KATNB1, KCNJ10, KDM8, KIAA1671, KIF4A, KLF16, KLF5, KLHDC4, KLHL22, KNTC1, KTI12, LCMT1, LDHA, LDLR, LGALS1, LHFPL7, LIN28B, LONP1, LSM11, LSM6, LUC7L2, LYSET, MAK16, MAT2A, MBTPS1, MBTPS2, MCAT, MECR, MED10, MED12, MED15, MED16, MED21, MED22, MED23, MED24, MED4, METAP2, METTL14, METTL17, MFN2, MFSD12, MGAT1, MIPEP, MKRN2, MMGT1, MMS19, MON2, MPND, MRE11, MRGPRF, MRPL36, MRPS16, MSTO1, MTCH2, MTF1, MTG1, MUC1, MVD, MVK, NCAPD3, NCBP2, NCOA4, NDST1, NDUFS5, NEK1, NELFCD, NEO1, NFRKB, NKTR, NME6, NOB1, NPAS4, NPC2, NR2C2AP, NRBP1, NSMCE1, NSMCE2, NSMCE3, NSMCE4A, OR11H1, OR2T10, OSTC, OXSM, PACC1, PARP1, PARS2, PAXIP1, PCBP2, PCP2, PCYT1A, PCYT2, PDAP1, PDCD5, PDHB, PDS5A, PDS5B, PFDN2, PGD, PGGT1B, PGM3, PIGQ, PIGS, PIK3C3, PIKFYVE, PIWIL3, PMVK, POLD4, POLE3, POLE4, POLG2, POLR1D, POLR3D, POLR3K, POLRMT, POP1, POP7, POT1, PPA2, PPIH, PPP1R8, PPP2CA, PPP2R2A, PPP4C, PPP4R2, PPP4R3A, PPP6C, PRORP, PRPF39, PSMD4, PTAR1, PTGES3, PTK2, PTPA, PTPMT1, PWP1, PXN, PYROXD1, QRICH1, QRSL1, RAB1B, RAB2A, RAB35, RAB5C, RAB6A, RABL2B, RAD50, RAD51, RAD9A, RANBP1, RARS1, RASL10A, RBM5, RCL1, REXO2, RFPL1, RFT1, RGP1, RHEB, RIC1, RICTOR, RIMBP3, RMI1, RNF126, RNF215, RNH1, RPE, RPL15, RPL28, RPLP0, RPP14, RPP21, RPP25, RPS15A, RPUSD4, RSL1D1, RTCB, SAE1, SAFB, SAR1A, SARS2, SCAP, SCO1, SCO2, SELENOI, SEPHS1, SEPTIN7, SERP1, SEZ6, SGF29, SIAH1, SLC25A1, SLC25A18, SLC30A1, SLC33A1, SLC35A2, SLC35B2, SLC39A9, SMARCAL1, SMARCB1, SMG8, SMG9, SNRNP40, SNRPE, SNUPN, SOD2, SPOUT1, SQLE, SREBF2, SRPK1, SRSF5, SSB, STIP1, STK35, STT3A, SUPT7L, SUPV3L1, SURF6, TAB1, TACC3, TADA1, TAF1B, TAF2, TAF5L, TAF6L, TAMM41, TBCC, TCP1, TEDC1, TEFM, TELO2, TFAM, TGFBR1, TGIF1, THAP11, THG1L, TKT, TM2D3, TM9SF3, TMED10, TMED2, TMEM106B, TMEM121B, TMEM41B, TOE1, TOM1, TOMM20, TOMM70, TOP3A, TPI1, TRABD, TRAPPC13, TRIM28, TRIM32, TRIT1, TRMT5, TRMT6, TRMT61A, TSLIG1, TTC14, TTC4, TTC7A, TUBE1, TUBGCP6, TUFM, TXN2, UBE3D, UFM1, UFSP2, UGP2, UHRF1, UNC50, UPK3BL1, UROD, USO1, VAC14, VAPA, VHL, VMP1, VPS11, VPS33A, VPS35, VPS39, VPS53, VRK1, WARS2, WDR18, WDR26, WDR73, WDR81, WRAP53, XPO5, XRCC1, XRCC3, XRCC5, XYLT2, YARS2, YBEY, YRDC, ZBTB17, ZBTB7A, ZBTB7B, ZCCHC4, ZFC3H1, ZFX, ZNF207, ZNF592, ZNF76, ZNF773, ZPR1

Column: 13073_2022_1013_MOESM10_ESM.xlsx-11_Schneider_Common_FDR_0_25-schneider_37deg_rra_gene_summar; 13073_2022_1013_MOESM10_ESM.xlsx-20_Comparison_of_all-Unnamed_58
Caption: of our studies, similar SARS-CoV-2 screens in human Huh-7.5 [11, 12, 15] and A549 [**10**]  Additional file 10. Reanalysis of published human CRISPR screen data sets
Genes (371): ABHD17A, ACE2, ACP2, ACSL4, ACVR1, AHR, AIFM3, ALG6, ANKH, ANXA9, APOBEC3C, APOL3, APOL5, ARF1, ARGLU1, ARMC5, ARVCF, ASCC3, ATF4, ATP11A, ATP2C1, ATP7A, B3GALT6, B3GAT3, B4GALT7, BABAM2, BAIAP2L2, BBS4, BLTP1, BMPR1A, BRAT1, BRPF1, BTAF1, C1QTNF6, C22orf15, C22orf42, C8orf33, CABIN1, CACNG2, CACYBP, CARD10, CATSPERD, CBLL1, CCAR1, CCDC117, CCZ1B, CDC37, CDX2, CEBPA, CFAP20, CFAP410, CHADL, CHCHD10, CHEK2, CHRNB4, CHTF18, CHTF8, CIAO1, CIMAP1B, CIP2A, CLASRP, CLEC16A, CLTCL1, CNOT4, COG2, COG3, COG4, COG7, COG8, CORO1B, CREBBP, CRKL, CRYBB2, CRYBB3, CSDC2, CSK, CSNK2B, CTBP1, CTDSPL2, CTSL, CTU2, CYP2D6, DCAF7, DCPS, DDX1, DDX42, DEGS1, DEPDC5, DERL3, DGCR2, DGCR6, DGCR6L, DGCR8, DHPS, DHX33, DHX36, DNAJA1, DOHH, DPH3, DTYMK, EEF1G, EGLN1, EIF3E, EIF3M, EIF4E2, EIPR1, ELMO2, EP300, ESD, EWSR1, EXOC1, EXOC2, EXOC4, EXT1, EXT2, EXTL3, FAM204A, FDXR, FZR1, GAB4, GDI2, GEMIN2, GGA1, GIGYF2, GNG5, GPAA1, GPHRA, GPHRB, GRWD1, GSC2, GSKIP, GTF2A1, GTF2H4, GTF3C4, GTPBP1, GUCD1, H3C14, H4C14, H4C15, HDHD5, HEMK2, HERC1, HIRA, HM13, HMGCS1, HNF4A, HS2ST1, HSCB, HUWE1, ICE2, IFT27, IL17RA, ILDR2, INO80C, INPP5J, INS, INTS13, INTS14, INTS15, JAGN1, JMJD6, JTB, KCNJ4, KCTD17, KDELR3, KDM8, KIAA0930, KIAA1671, KIF4A, KLC2, KLF16, KLF5, KLHL22, KRT33A, LARGE1, LCMT1, LDLR, LGALS1, LIMK2, LRP8, LSM6, LUC7L2, MAEA, MAX, MBTPS1, MBTPS2, MED10, MED12, MED15, MED16, MED18, MED21, MED22, MED23, MED24, MED4, MED6, MESD, METTL14, MGAT1, MGAT3, MICALL1, MIF, MN1, MON2, MPND, MSMO1, MTF1, MVD, NBN, NCOA4, NCOA7, NDST1, NEFH, NENF, NFKB1, NFRKB, NOP10, NUPR2, OR11H1, OR4F3, OSBP2, OSM, P2RX6, PACC1, PARP1, PATZ1, PCNX2, PCYT2, PDCL, PDHB, PDS5A, PDS5B, PGGT1B, PICK1, PIGC, PIGQ, PIGT, PITPNB, PIWIL3, PLK1, POLE3, POLE4, PPP1R8, PPP2CA, PPP2R2A, PPP4R3A, PRAME, PRKDC, PRODH, PSMD4, PTAR1, PTGES3, PTK2, PWP1, PXN, PYROXD1, QRICH1, RAB10, RAB2A, RAB35, RAB6A, RABIF, RAC2, RANBP1, RANGAP1, RASL10A, RFPL1, RFPL3, RFX6, RGP1, RIC1, RIMBP3, RIMBP3C, RNF126, RPP21, RPP30, RTCB, RTEL1, SAFB, SAMD4B, SAR1A, SCAF4, SCAP, SCUBE1, SDF2L1, SEC14L1, SEC14L4, SEC24C, SEC62, SELENOH, SELENOI, SEPTIN7, SERPIND1, SETDB1, SFI1, SLC16A8, SLC25A1, SLC25A18, SLC30A1, SLC33A1, SLC35B2, SMARCB1, SMDT1, SMPD3, SREBF2, SRSF5, SSB, STIP1, SUPT7L, SUSD2, SYN3, SYNGR1, TACC3, TADA1, TAF1B, TAF6L, TBC1D10A, TBX1, TFRC, TKT, TM9SF3, TMED10, TMED2, TMEM106B, TMEM191B, TMEM41B, TNPO1, TOE1, TOM1, TOP3B, TRABD, TRIM28, TRIM32, TRMT5, TRMT61A, TSC2, TSC22D2, TSLIG1, TUBGCP4, TYMS, UBE2QL1, UBE3C, UBE3D, UCHL5, UGP2, UHRF1, USP24, VAC14, VPREB1, VPS50, VRK1, WDR18, WDR26, WDR43, WDR73, WFIKKN1, WRAP53, WRAP73, XKR3, XPO5, XRCC1, XYLT2, YRDC, ZBTB35, ZBTB7A, ZBTB7B, ZCCHC4, ZFX, ZNF511, ZNRF3

Column: 13073_2022_1013_MOESM10_ESM.xlsx-11_Schneider_Common_FDR_0_25-Schneider_Common_FDR_0_25
Caption: of our studies, similar SARS-CoV-2 screens in human Huh-7.5 [11, 12, 15] and A549 [**10**]  Additional file 10. Reanalysis of published human CRISPR screen data sets
Genes (213): ABHD17A, ALG6, ARF1, ARGLU1, ARMC5, B3GALT6, B3GAT3, B4GALT7, BABAM2, BMPR1A, BRAT1, BRPF1, BTAF1, C1QTNF6, CBLL1, CCAR1, CCDC117, CCZ1B, CDX2, CFAP20, CFAP410, CHTF18, CHTF8, CIAO1, CIMAP1B, CLASRP, CLEC16A, CLTCL1, COG2, COG3, COG4, COG7, COG8, CREBBP, CRKL, CSK, CSNK2B, CTDSPL2, CTSL, CYP2D6, DCAF7, DCPS, DDX1, DDX42, DEGS1, DGCR2, DGCR6, DGCR8, DHPS, DHX33, DHX36, DOHH, DPH3, DTYMK, EGLN1, EIF3M, EIF4E2, EIPR1, EP300, EWSR1, EXOC1, EXOC2, EXOC4, EXT1, EXT2, EXTL3, FAM204A, FDXR, FZR1, GAB4, GDI2, GGA1, GIGYF2, GNG5, GPAA1, GPHRA, GPHRB, GTF3C4, H4C15, HEMK2, HERC1, HIRA, HMGCS1, HNF4A, HS2ST1, HSCB, HUWE1, ID1, IL17RA, INO80C, INTS14, INTS15, JAGN1, JMJD6, JTB, KDM8, KIAA1671, KIF4A, KLF16, KLF5, KLHL22, LCMT1, LDLR, LGALS1, LSM6, LUC7L2, MBTPS1, MBTPS2, MED10, MED12, MED15, MED16, MED21, MED22, MED23, MED24, MED4, METTL14, MGAT1, MON2, MPND, MTF1, MVD, NCOA4, NDST1, NFRKB, OR11H1, PACC1, PARP1, PCYT2, PDHB, PDS5A, PDS5B, PGGT1B, PIGQ, PIWIL3, POLE3, POLE4, PPP1R8, PPP2CA, PPP2R2A, PPP4R3A, PSMD4, PTAR1, PTGES3, PTK2, PWP1, PXN, PYROXD1, QRICH1, RAB2A, RAB35, RAB6A, RANBP1, RASL10A, RFPL1, RGP1, RIC1, RIMBP3, RNF126, RPP21, RTCB, SAFB, SAR1A, SCAP, SELENOI, SEPTIN7, SLC25A1, SLC25A18, SLC30A1, SLC33A1, SLC35B2, SMARCB1, SREBF2, SRSF5, SSB, STIP1, SUPT7L, TACC3, TADA1, TAF1B, TAF6L, TKT, TM9SF3, TMED10, TMED2, TMEM106B, TMEM41B, TOE1, TOM1, TRABD, TRIM28, TRIM32, TRMT5, TRMT61A, TSLIG1, UBE3D, UGP2, UHRF1, VAC14, VRK1, WDR18, WDR26, WDR73, WRAP53, XPO5, XRCC1, XYLT2, YRDC, ZBTB7A, ZBTB7B, ZCCHC4, ZFX

Column: 13073_2022_1013_MOESM10_ESM.xlsx-13Wang_cov_combinedRESFDR_0_25-id; 13073_2022_1013_MOESM10_ESM.xlsx-20_Comparison_of_all-Wang_Studies
Caption: of our studies, similar SARS-CoV-2 screens in human Huh-7.5 [11, 12, 15] and A549 [**10**]  Additional file 10. Reanalysis of published human CRISPR screen data sets
Genes (13): ACE2, ARF5, B3GAT3, CYS1, EXOC2, EXOC8, EXT1, EXTL3, MBTPS2, PCDH19, SCAP, TMEM106B, VAC14

Column: 13073_2022_1013_MOESM10_ESM.xlsx-17_BaggenLowFDR_0_25-id; 13073_2022_1013_MOESM10_ESM.xlsx-20_Comparison_of_all-Baggen_Low_Stringency
Caption: of our studies, similar SARS-CoV-2 screens in human Huh-7.5 [11, 12, 15] and A549 [**10**]  Additional file 10. Reanalysis of published human CRISPR screen data sets
Genes (14): ACSL4, AHCYL1, CDC50A, DHCR7, GLUD1, HROB, HSD17B12, ITGB6, LPCAT3, MAPKAPK3, MVP, PTGES3L, SAP18, TXNRD1

Column: 13073_2022_1013_MOESM10_ESM.xlsx-18_Grodzki_SARS_Study_1-Unnamed_0; 13073_2022_1013_MOESM10_ESM.xlsx-20_Comparison_of_all-Our_Study_1st_Study_0_01_Covid_HEK293T-Ace2; 13073_2022_1013_MOESM6_ESM.xlsx-14_HEK_SARS_Resistant_FDR_0_25-Unnamed_0; 13073_2022_1013_MOESM6_ESM.xlsx-15_HEKSARS_RES_Summary_FDR_0_25-Grouped_Summary_of_resistant_KOs_with_FDR_0_25_in_2_or_more_experiments_of_the_experiments_of_SARS-COV2_on_HEK293T-Ace2
Caption: of our studies, similar SARS-CoV-2 screens in human Huh-7.5 [11, 12, 15] and A549 [**10**]  Additional file 10. Reanalysis of published human CRISPR screen data sets
Genes (52): ALG5, ALG9, ARVCF, BAX, CCDC28A, CCM2, CCZ1, CDH2, DAZ3, DECR1, DISP2, DNAH2, DNM2, EDC4, EPN1, ERGIC3, ERICH6B, FBXW10, GUCY2D, HAPSTR1, ID1, IGSF11, INTS12, INTS6, ITFG2, KBTBD6, LYSET, MPLKIP, MYH13, NAGPA, PDIA6, PKHD1L1, RFX7, RFXAP, RMC1, RNF7, SARNP, SCAF4, SEC63, SLC30A1, SLC33A1, SMCHD1, TBC1D7, THAP7, TLNRD1, TMEM39A, TMEM41B, TP53, URAD, VAC14, WDR35, XRN1

Column: 13073_2022_1013_MOESM10_ESM.xlsx-20_Comparison_of_all-Grodzki_-non-redundant_set
Caption: of our studies, similar SARS-CoV-2 screens in human Huh-7.5 [11, 12, 15] and A549 [**10**]  Additional file 10. Reanalysis of published human CRISPR screen data sets
Genes (74): ACE2, ALG5, ALG9, ARVCF, BAX, CCDC28A, CCM2, CCZ1, CCZ1B, CDH2, CLTC, CTBP2, CTSL, DAZ3, DECR1, DISP2, DNAH2, DNM2, EDC4, EPN1, ERGIC3, ERICH6B, F8A1, FBXW10, GDI2, GNPTAB, GNPTG, GUCY2D, HAPSTR1, IGSF11, INTS12, INTS6, ITFG2, KBTBD6, LUC7L2, LYSET, MPLKIP, MTMR9, MYH13, NAGPA, PDIA6, PEX10, PKHD1L1, PTCH1, RAB7A, RFX7, RFXAP, RMC1, RNF7, RNH1, SARNP, SCAF4, SEC63, SELENOI, SLC12A9, SLC30A1, SLC33A1, SLC39A1, SMCHD1, SNX27, STRADA, TBC1D7, THAP7, TLNRD1, TMEM39A, TMEM41B, TP53, URAD, VAC14, VPS35, WDR35, WDR81, WDR91, XRN1

Column: 13073_2022_1013_MOESM10_ESM.xlsx-20_Comparison_of_all-Unique
Caption: of our studies, similar SARS-CoV-2 screens in human Huh-7.5 [11, 12, 15] and A549 [**10**]  Additional file 10. Reanalysis of published human CRISPR screen data sets
Genes (53): ALG9, BAX, CCDC28A, CCM2, CCZ1, CDH2, CLTC, CTBP2, DAZ3, DECR1, DISP2, DNAH2, EDC4, EPN1, ERGIC3, ERICH6B, F8A1, FBXW10, GNPTAB, GNPTG, GUCY2D, HAPSTR1, IGSF11, INTS12, INTS6, ITFG2, KBTBD6, MPLKIP, MTMR9, MYH13, NAGPA, PDIA6, PEX10, PKHD1L1, PTCH1, RFX7, RFXAP, RMC1, RNF7, SARNP, SEC63, SLC12A9, SLC39A1, SMCHD1, STRADA, TBC1D7, THAP7, TLNRD1, TMEM39A, TP53, URAD, WDR35, XRN1

Column: 13073_2022_1013_MOESM10_ESM.xlsx-20_Comparison_of_all-Daniloski_Non-redundant_set
Caption: of our studies, similar SARS-CoV-2 screens in human Huh-7.5 [11, 12, 15] and A549 [**10**]  Additional file 10. Reanalysis of published human CRISPR screen data sets
Genes (47): ACE2, ACTR2, ACTR3, ARPC4, ATP6AP1, ATP6AP2, ATP6V0B, ATP6V0C, ATP6V0D1, ATP6V1A, ATP6V1B2, ATP6V1C1, ATP6V1E1, ATP6V1G1, ATP6V1H, CCDC22, CCDC93, CCNH, CCZ1B, CNOT4, COMMD2, COMMD3, CTSL, DNM2, FBXO33, IFTAP, MDFI, NPC1, PCDH17, PGBDF, PIK3C3, POC1A, PODN, RAB7A, RNASEK, SNX27, SPEN, TFEC, TMEM117, USP33, UVRAG, VMA12, VPS26A, VPS29, VPS35, WASHC4, WDR91

Column: 13073_2022_1013_MOESM10_ESM.xlsx-20_Comparison_of_all-Common_1
Caption: of our studies, similar SARS-CoV-2 screens in human Huh-7.5 [11, 12, 15] and A549 [**10**]  Additional file 10. Reanalysis of published human CRISPR screen data sets
Genes (12): ACE2, ATP6V1A, ATP6V1G1, CCZ1B, CNOT4, CTSL, DNM2, PIK3C3, RAB7A, SNX27, VPS35, WDR91

Column: 13073_2022_1013_MOESM10_ESM.xlsx-20_Comparison_of_all-Unique_1
Caption: of our studies, similar SARS-CoV-2 screens in human Huh-7.5 [11, 12, 15] and A549 [**10**]  Additional file 10. Reanalysis of published human CRISPR screen data sets
Genes (36): ACTR2, ACTR3, ARPC4, ATP6AP1, ATP6AP2, ATP6V0B, ATP6V0C, ATP6V0D1, ATP6V1B2, ATP6V1C1, ATP6V1E1, ATP6V1H, CCDC22, CCDC93, CCNH, COMMD2, COMMD3, CTSL, FBXO33, IFTAP, MDFI, NPC1, PCDH17, PGBDF, POC1A, PODN, RNASEK, SPEN, TFEC, TMEM117, USP33, UVRAG, VMA12, VPS26A, VPS29, WASHC4

Column: 13073_2022_1013_MOESM10_ESM.xlsx-20_Comparison_of_all-Schneider_Non-Redundant
Caption: of our studies, similar SARS-CoV-2 screens in human Huh-7.5 [11, 12, 15] and A549 [**10**]  Additional file 10. Reanalysis of published human CRISPR screen data sets
Genes (710): AASDHPPT, ABHD17A, ACE2, ACO2, ACP2, ACSL4, ACTB, ACTR5, ACVR1, ADAT3, AHR, AIFM3, ALG1, ALG13, ALG5, ALG6, ANKH, ANXA9, AP2M1, APC, APOBEC3C, APOL3, APOL5, ARF1, ARGLU1, ARID3A, ARMC5, ARVCF, ASB16, ASCC3, ATF4, ATL2, ATM, ATP11A, ATP2A2, ATP2C1, ATP5F1C, ATP5F1D, ATP5PB, ATP6V1A, ATP6V1G1, ATP7A, B3GALT6, B3GAT3, B4GALT7, BABAM2, BAIAP2L2, BBS4, BCL2L13, BLTP1, BMPR1A, BORCS8, BRAT1, BRF1, BRPF1, BTAF1, BTF3, C1D, C1QTNF6, C22orf15, C22orf42, C8orf33, CABIN1, CACNG2, CACYBP, CAPRIN1, CARD10, CARM1, CARNMT1, CASC3, CATSPERD, CBLL1, CCAR1, CCDC117, CCDC57, CCN5, CCNQ, CCP110, CCT8L2, CCZ1B, CDC37, CDIPT, CDX2, CEBPA, CENPO, CENPW, CEP120, CFAP20, CFAP410, CHADL, CHCHD10, CHEK2, CHKA, CHRNB4, CHTF18, CHTF8, CHTOP, CIAO1, CIMAP1B, CIP2A, CKS1B, CLASRP, CLEC16A, CLTCL1, CMPK1, CMTR1, CNOT10, CNOT4, COA7, COASY, COG2, COG3, COG4, COG7, COG8, COPE, CORO1B, COX15, COX20, COX5A, CPSF1, CREBBP, CRKL, CRYBB2, CRYBB3, CSDC2, CSK, CSNK1A1, CSNK2B, CTBP1, CTCF, CTDNEP1, CTDP1, CTDSPL2, CTSL, CTU2, CUL2, CYBRD1, CYP2D6, DAAM1, DARS2, DBNDD1, DCAF7, DCPS, DDA1, DDOST, DDX1, DDX42, DDX51, DDX59, DDX6, DEFB132, DEGS1, DEPDC5, DERL3, DGCR2, DGCR6, DGCR6L, DGCR8, DHPS, DHRSX, DHX29, DHX33, DHX36, DICER1, DKC1, DNAJA1, DNAJC13, DNAJC25, DNAJC8, DNLZ, DNM2, DNTTIP2, DOHH, DOLK, DOLPP1, DPF2, DPH3, DPH5, DPH6, DPP8, DRAP1, DTYMK, EAF1, EARS2, EEF1G, EEF2, EFCAB7, EGLN1, EIF3B, EIF3E, EIF3F, EIF3I, EIF3M, EIF4A1, EIF4E2, EIF5A, EIPR1, ELAC2, ELMO2, ENY2, EP300, ERAL1, ESD, EWSR1, EXOC1, EXOC2, EXOC4, EXT1, EXT2, EXTL3, FAM204A, FARS2, FBXW11, FDFT1, FDPS, FDXR, FEN1, FIG4, FIP1L1, FNBP4, FNTA, FNTB, FOXRED1, FTO, FXN, FZR1, GAB4, GALE, GANAB, GAPDH, GATAD2A, GATC, GBP7, GDI2, GEMIN2, GEMIN4, GEMIN8, GFER, GFPT1, GGA1, GIGYF2, GIPC1, GLCE, GLMN, GLRX3, GLRX5, GMPPB, GMPS, GNG5, GOLGA6D, GOLGA6L4, GPAA1, GPHRA, GPHRB, GRWD1, GSC2, GSKIP, GTF2A1, GTF2A2, GTF2H4, GTF3C1, GTF3C2, GTF3C3, GTF3C4, GTF3C5, GTF3C6, GTPBP1, GUCD1, GUK1, H3C14, H4C14, H4C15, HDAC3, HDHD5, HEMK2, HERC1, HIBCH, HIRA, HM13, HMG20A, HMGB1, HMGCR, HMGCS1, HNF1B, HNF4A, HS2ST1, HSCB, HSF1, HSP90B1, HTRA2, HUS1, HUWE1, ICE2, IDO2, IFT27, IL17RA, ILDR2, INO80C, INPP5J, INS, INTS1, INTS13, INTS14, INTS15, JAGN1, JMJD6, JTB, KATNA1, KATNB1, KCNJ10, KCNJ4, KCTD17, KDELR3, KDM8, KIAA0930, KIAA1671, KIF4A, KLC2, KLF16, KLF5, KLHDC4, KLHL22, KNTC1, KRT33A, KTI12, LARGE1, LCMT1, LDHA, LDLR, LGALS1, LHFPL7, LIMK2, LIN28B, LONP1, LRP8, LSM11, LSM6, LUC7L2, LYSET, MAEA, MAK16, MAT2A, MAX, MBTPS1, MBTPS2, MCAT, MECR, MED10, MED12, MED15, MED16, MED18, MED21, MED22, MED23, MED24, MED4, MED6, MESD, METAP2, METTL14, METTL17, MFN2, MFSD12, MGAT1, MGAT3, MICALL1, MIF, MIPEP, MKRN2, MMGT1, MMS19, MN1, MON2, MPND, MRE11, MRGPRF, MRPL36, MRPS16, MSMO1, MSTO1, MTCH2, MTF1, MTG1, MUC1, MVD, MVK, NBN, NCAPD3, NCBP2, NCOA4, NCOA7, NDST1, NDUFS5, NEFH, NEK1, NELFCD, NENF, NEO1, NFKB1, NFRKB, NKTR, NME6, NOB1, NOP10, NPAS4, NPC2, NR2C2AP, NRBP1, NSMCE1, NSMCE2, NSMCE3, NSMCE4A, NUPR2, OR11H1, OR2T10, OR4F3, OSBP2, OSM, OSTC, OXSM, P2RX6, PACC1, PARP1, PARS2, PATZ1, PAXIP1, PCBP2, PCNX2, PCP2, PCYT1A, PCYT2, PDAP1, PDCD5, PDCL, PDHB, PDS5A, PDS5B, PFDN2, PGD, PGGT1B, PGM3, PICK1, PIGC, PIGQ, PIGS, PIGT, PIK3C3, PIKFYVE, PITPNB, PIWIL3, PLK1, PMVK, POLD4, POLE3, POLE4, POLG2, POLR1D, POLR3D, POLR3K, POLRMT, POP1, POP7, POT1, PPA2, PPIH, PPP1R8, PPP2CA, PPP2R2A, PPP4C, PPP4R2, PPP4R3A, PPP6C, PRAME, PRKDC, PRODH, PRORP, PRPF39, PSMD4, PTAR1, PTGES3, PTK2, PTPA, PTPMT1, PWP1, PXN, PYROXD1, QRICH1, QRSL1, RAB10, RAB1B, RAB2A, RAB35, RAB5C, RAB6A, RABIF, RABL2B, RAC2, RAD50, RAD51, RAD9A, RANBP1, RANGAP1, RARS1, RASL10A, RBM5, RCL1, REXO2, RFPL1, RFPL3, RFT1, RFX6, RGP1, RHEB, RIC1, RICTOR, RIMBP3, RIMBP3C, RMI1, RNF126, RNF215, RNH1, RPE, RPL15, RPL28, RPLP0, RPP14, RPP21, RPP25, RPP30, RPS15A, RPUSD4, RSL1D1, RTCB, RTEL1, SAE1, SAFB, SAMD4B, SAR1A, SARS2, SCAF4, SCAP, SCO1, SCO2, SCUBE1, SDF2L1, SEC14L1, SEC14L4, SEC24C, SEC62, SELENOH, SELENOI, SEPHS1, SEPTIN7, SERP1, SERPIND1, SETDB1, SEZ6, SFI1, SGF29, SIAH1, SLC16A8, SLC25A1, SLC25A18, SLC30A1, SLC33A1, SLC35A2, SLC35B2, SLC39A9, SMARCAL1, SMARCB1, SMDT1, SMG8, SMG9, SMPD3, SNRNP40, SNRPE, SNUPN, SOD2, SPOUT1, SQLE, SREBF2, SRPK1, SRSF5, SSB, STIP1, STK35, STT3A, SUPT7L, SUPV3L1, SURF6, SUSD2, SYN3, SYNGR1, TAB1, TACC3, TADA1, TAF1B, TAF2, TAF5L, TAF6L, TAMM41, TBC1D10A, TBCC, TBX1, TCP1, TEDC1, TEFM, TELO2, TFAM, TFRC, TGFBR1, TGIF1, THAP11, THG1L, TKT, TM2D3, TM9SF3, TMED10, TMED2, TMEM106B, TMEM121B, TMEM191B, TMEM41B, TNPO1, TOE1, TOM1, TOMM20, TOMM70, TOP3A, TOP3B, TPI1, TRABD, TRAPPC13, TRIM28, TRIM32, TRIT1, TRMT5, TRMT6, TRMT61A, TSC2, TSC22D2, TSLIG1, TTC14, TTC4, TTC7A, TUBE1, TUBGCP4, TUBGCP6, TUFM, TXN2, TYMS, UBE2QL1, UBE3C, UBE3D, UCHL5, UFM1, UFSP2, UGP2, UHRF1, UNC50, UPK3BL1, UROD, USO1, USP24, VAC14, VAPA, VHL, VMP1, VPREB1, VPS11, VPS33A, VPS35, VPS39, VPS50, VPS53, VRK1, WARS2, WDR18, WDR26, WDR43, WDR73, WDR81, WFIKKN1, WRAP53, WRAP73, XKR3, XPO5, XRCC1, XRCC3, XRCC5, XYLT2, YARS2, YBEY, YRDC, ZBTB17, ZBTB35, ZBTB7A, ZBTB7B, ZCCHC4, ZFC3H1, ZFX, ZNF207, ZNF511, ZNF592, ZNF76, ZNF773, ZNRF3, ZPR1

Column: 13073_2022_1013_MOESM10_ESM.xlsx-20_Comparison_of_all-Common_2
Caption: of our studies, similar SARS-CoV-2 screens in human Huh-7.5 [11, 12, 15] and A549 [**10**]  Additional file 10. Reanalysis of published human CRISPR screen data sets
Genes (29): ACE2, ALG5, ARVCF, ATP6V1A, ATP6V1G1, B3GAT3, CCZ1B, CNOT4, CTSL, DNM2, EXOC2, EXT1, EXTL3, GDI2, LUC7L2, LYSET, MBTPS2, PIK3C3, RNH1, SCAF4, SCAP, SELENOI, SLC30A1, SLC33A1, TMEM106B, TMEM41B, VAC14, VPS35, WDR81

Column: 13073_2022_1013_MOESM10_ESM.xlsx-20_Comparison_of_all-Unique_2
Caption: of our studies, similar SARS-CoV-2 screens in human Huh-7.5 [11, 12, 15] and A549 [**10**]  Additional file 10. Reanalysis of published human CRISPR screen data sets
Genes (681): AASDHPPT, ABHD17A, ACO2, ACP2, ACSL4, ACTB, ACTR5, ACVR1, ADAT3, AHR, AIFM3, ALG1, ALG13, ALG6, ANKH, ANXA9, AP2M1, APC, APOBEC3C, APOL3, APOL5, ARF1, ARGLU1, ARID3A, ARMC5, ASB16, ASCC3, ATF4, ATL2, ATM, ATP11A, ATP2A2, ATP2C1, ATP5F1C, ATP5F1D, ATP5PB, ATP7A, B3GALT6, B4GALT7, BABAM2, BAIAP2L2, BBS4, BCL2L13, BLTP1, BMPR1A, BORCS8, BRAT1, BRF1, BRPF1, BTAF1, BTF3, C1D, C1QTNF6, C22orf15, C22orf42, C8orf33, CABIN1, CACNG2, CACYBP, CAPRIN1, CARD10, CARM1, CARNMT1, CASC3, CATSPERD, CBLL1, CCAR1, CCDC117, CCDC57, CCN5, CCNQ, CCP110, CCT8L2, CDC37, CDIPT, CDX2, CEBPA, CENPO, CENPW, CEP120, CFAP20, CFAP410, CHADL, CHCHD10, CHEK2, CHKA, CHRNB4, CHTF18, CHTF8, CHTOP, CIAO1, CIMAP1B, CIP2A, CKS1B, CLASRP, CLEC16A, CLTCL1, CMPK1, CMTR1, CNOT10, COA7, COASY, COG2, COG3, COG4, COG7, COG8, COPE, CORO1B, COX15, COX20, COX5A, CPSF1, CREBBP, CRKL, CRYBB2, CRYBB3, CSDC2, CSK, CSNK1A1, CSNK2B, CTBP1, CTCF, CTDNEP1, CTDP1, CTDSPL2, CTU2, CUL2, CYBRD1, CYP2D6, DAAM1, DARS2, DBNDD1, DCAF7, DCPS, DDA1, DDOST, DDX1, DDX42, DDX51, DDX59, DDX6, DEFB132, DEGS1, DEPDC5, DERL3, DGCR2, DGCR6, DGCR6L, DGCR8, DHPS, DHRSX, DHX29, DHX33, DHX36, DICER1, DKC1, DNAJA1, DNAJC13, DNAJC25, DNAJC8, DNLZ, DNTTIP2, DOHH, DOLK, DOLPP1, DPF2, DPH3, DPH5, DPH6, DPP8, DRAP1, DTYMK, EAF1, EARS2, EEF1G, EEF2, EFCAB7, EGLN1, EIF3B, EIF3E, EIF3F, EIF3I, EIF3M, EIF4A1, EIF4E2, EIF5A, EIPR1, ELAC2, ELMO2, ENY2, EP300, ERAL1, ESD, EWSR1, EXOC1, EXOC4, EXT2, FAM204A, FARS2, FBXW11, FDFT1, FDPS, FDXR, FEN1, FIG4, FIP1L1, FNBP4, FNTA, FNTB, FOXRED1, FTO, FXN, FZR1, GAB4, GALE, GANAB, GAPDH, GATAD2A, GATC, GBP7, GEMIN2, GEMIN4, GEMIN8, GFER, GFPT1, GGA1, GIGYF2, GIPC1, GLCE, GLMN, GLRX3, GLRX5, GMPPB, GMPS, GNG5, GOLGA6D, GOLGA6L4, GPAA1, GPHRA, GPHRB, GRWD1, GSC2, GSKIP, GTF2A1, GTF2A2, GTF2H4, GTF3C1, GTF3C2, GTF3C3, GTF3C4, GTF3C5, GTF3C6, GTPBP1, GUCD1, GUK1, H3C14, H4C14, H4C15, HDAC3, HDHD5, HEMK2, HERC1, HIBCH, HIRA, HM13, HMG20A, HMGB1, HMGCR, HMGCS1, HNF1B, HNF4A, HS2ST1, HSCB, HSF1, HSP90B1, HTRA2, HUS1, HUWE1, ICE2, IDO2, IFT27, IL17RA, ILDR2, INO80C, INPP5J, INS, INTS1, INTS13, INTS14, INTS15, JAGN1, JMJD6, JTB, KATNA1, KATNB1, KCNJ10, KCNJ4, KCTD17, KDELR3, KDM8, KIAA0930, KIAA1671, KIF4A, KLC2, KLF16, KLF5, KLHDC4, KLHL22, KNTC1, KRT33A, KTI12, LARGE1, LCMT1, LDHA, LDLR, LGALS1, LHFPL7, LIMK2, LIN28B, LONP1, LRP8, LSM11, LSM6, MAEA, MAK16, MAT2A, MAX, MBTPS1, MCAT, MECR, MED10, MED12, MED15, MED16, MED18, MED21, MED22, MED23, MED24, MED4, MED6, MESD, METAP2, METTL14, METTL17, MFN2, MFSD12, MGAT1, MGAT3, MICALL1, MIF, MIPEP, MKRN2, MMGT1, MMS19, MN1, MON2, MPND, MRE11, MRGPRF, MRPL36, MRPS16, MSMO1, MSTO1, MTCH2, MTF1, MTG1, MUC1, MVD, MVK, NBN, NCAPD3, NCBP2, NCOA4, NCOA7, NDST1, NDUFS5, NEFH, NEK1, NELFCD, NENF, NEO1, NFKB1, NFRKB, NKTR, NME6, NOB1, NOP10, NPAS4, NPC2, NR2C2AP, NRBP1, NSMCE1, NSMCE2, NSMCE3, NSMCE4A, NUPR2, OR11H1, OR2T10, OR4F3, OSBP2, OSM, OSTC, OXSM, P2RX6, PACC1, PARP1, PARS2, PATZ1, PAXIP1, PCBP2, PCNX2, PCP2, PCYT1A, PCYT2, PDAP1, PDCD5, PDCL, PDHB, PDS5A, PDS5B, PFDN2, PGD, PGGT1B, PGM3, PICK1, PIGC, PIGQ, PIGS, PIGT, PIKFYVE, PITPNB, PIWIL3, PLK1, PMVK, POLD4, POLE3, POLE4, POLG2, POLR1D, POLR3D, POLR3K, POLRMT, POP1, POP7, POT1, PPA2, PPIH, PPP1R8, PPP2CA, PPP2R2A, PPP4C, PPP4R2, PPP4R3A, PPP6C, PRAME, PRKDC, PRODH, PRORP, PRPF39, PSMD4, PTAR1, PTGES3, PTK2, PTPA, PTPMT1, PWP1, PXN, PYROXD1, QRICH1, QRSL1, RAB10, RAB1B, RAB2A, RAB35, RAB5C, RAB6A, RABIF, RABL2B, RAC2, RAD50, RAD51, RAD9A, RANBP1, RANGAP1, RARS1, RASL10A, RBM5, RCL1, REXO2, RFPL1, RFPL3, RFT1, RFX6, RGP1, RHEB, RIC1, RICTOR, RIMBP3, RIMBP3C, RMI1, RNF126, RNF215, RPE, RPL15, RPL28, RPLP0, RPP14, RPP21, RPP25, RPP30, RPS15A, RPUSD4, RSL1D1, RTCB, RTEL1, SAE1, SAFB, SAMD4B, SAR1A, SARS2, SCO1, SCO2, SCUBE1, SDF2L1, SEC14L1, SEC14L4, SEC24C, SEC62, SELENOH, SEPHS1, SEPTIN7, SERP1, SERPIND1, SETDB1, SEZ6, SFI1, SGF29, SIAH1, SLC16A8, SLC25A1, SLC25A18, SLC35A2, SLC35B2, SLC39A9, SMARCAL1, SMARCB1, SMDT1, SMG8, SMG9, SMPD3, SNRNP40, SNRPE, SNUPN, SOD2, SPOUT1, SQLE, SREBF2, SRPK1, SRSF5, SSB, STIP1, STK35, STT3A, SUPT7L, SUPV3L1, SURF6, SUSD2, SYN3, SYNGR1, TAB1, TACC3, TADA1, TAF1B, TAF2, TAF5L, TAF6L, TAMM41, TBC1D10A, TBCC, TBX1, TCP1, TEDC1, TEFM, TELO2, TFAM, TFRC, TGFBR1, TGIF1, THAP11, THG1L, TKT, TM2D3, TM9SF3, TMED10, TMED2, TMEM121B, TMEM191B, TNPO1, TOE1, TOM1, TOMM20, TOMM70, TOP3A, TOP3B, TPI1, TRABD, TRAPPC13, TRIM28, TRIM32, TRIT1, TRMT5, TRMT6, TRMT61A, TSC2, TSC22D2, TSLIG1, TTC14, TTC4, TTC7A, TUBE1, TUBGCP4, TUBGCP6, TUFM, TXN2, TYMS, UBE2QL1, UBE3C, UBE3D, UCHL5, UFM1, UFSP2, UGP2, UHRF1, UNC50, UPK3BL1, UROD, USO1, USP24, VAPA, VHL, VMP1, VPREB1, VPS11, VPS33A, VPS39, VPS50, VPS53, VRK1, WARS2, WDR18, WDR26, WDR43, WDR73, WFIKKN1, WRAP53, WRAP73, XKR3, XPO5, XRCC1, XRCC3, XRCC5, XYLT2, YARS2, YBEY, YRDC, ZBTB17, ZBTB35, ZBTB7A, ZBTB7B, ZCCHC4, ZFC3H1, ZFX, ZNF207, ZNF511, ZNF592, ZNF76, ZNF773, ZNRF3, ZPR1
